Paper: PMC9282378
Source: Rummagene, which extracts columns of genes from supplementary tables. Genes are given as human symbols even where the study used another organism, and not in the table's order.

Column: pnas.2204174119.sd09.xlsx-Sheet1-Dataset_9_Expression_LPAR_RELN_and_CCL21_human_male_and_female_LV_assessed_by_single_nuclear_RNA_sequencing; pnas.2204174119.sd08.xlsx-Sheet1-Dataset_8_Expression_of_lysophosphatidic_acid_receptor_genes_Reln_and_Ccl21a_in_human_HCM_and_control_LV_by_cell_type_assessed_by_single_nuclear_RNAseq
Genes (8): LPAR2, LPAR4, CCL21, LPAR5, LPAR1, LPAR3, LPAR6, RELN
